Paper: PMC11670203
Gene lists read by software from the paper's tables and supplementary files (Rummagene). Names were converted to human gene symbols, whatever the organism studied; row order is not kept.

Column: Table2.xls-Sheet1-Supplementary_Table_3_List_of_the_mRNAsi_associated_mRNAs
Genes (253): HMGB3, FANCL, CDC6, PIK3R3, MELK, MSH6, RAD54L, BIRC5, PNPT1, RMI1, FOXM1, MYBL2, KIF4A, CKS1B, TYMS, NCAPG, CKS2, MTX2, MCM4, TRIT1, DHFR, MRPL4, PUS7, CEBPG, GPSM2, PCLAF, MRPS21, ASPM, AIFM1, RPL39L, GTPBP4, RNASEH2A, USP1, YBX1, CENPE, RPA3, NCAPD2, DNA2, CDCA3, HOOK1, LSM4, PCNA, NCAPG2, HELLS, NASP, ZWINT, RFXANK, ANP32E, EZH2, STIL, CHEK1, FANCI, DEK, UBE2T, ORC6, AHCY, HMMR, KIF2C, CCNE1, TPX2, ANLN, PPIH, BUB1B, CDCA7, MCM6, SPAG5, KIF20A, LMNB1, GNL2, MRPL15, MKI67, LSM2, MCCC1, RBBP8, SNRPD1, ORC1, ACAT2, CDKN3, CDC20, UBE2S, MTIF2, VRK1, BCCIP, CENPF, CCNB1, DEPDC1B, AIRIM, NARS2, C1QBP, MND1, CTPS1, KIF11, NME1, CBX3, SCGB1D2, NUDT1, CENPM, CDCA8, CHEK2, ACTL6A, DTL, EXOSC4, GMNN, HMGA1, ZNF239, FBXO5, PLK4, CENPH, MYB, MNS1, HMGB2, ACP1, CCNA2, CRIPT, KIF18B, SSBP1, COX5A, PRC1, PANK1, OIP5, CDC7, SORD, MCM2, POLE2, MIS18A, MSH2, ACYP1, ECI1, NCAPH, SKP2, STMN1, RPAP3, PAICS, EEF1E1, GGH, KPNA2, DLGAP5, HPDL, PRIM1, SNRPB, DNMT1, MAD2L1, UNG, NXT2, RFC4, MCM10, CYP2J2, PSIP1, TTK, PBK, ESPL1, SMC4, CEP55, CENPA, UBE2C, MCM3, NDC80, ZNF165, SMC2, MRPL13, TK1, MRPL11, TMEM97, CHODL, KNTC1, PLK1, RAD54B, CSE1L, ATAD2, ECT2, NUP155, LPAR3, ASF1B, MRPS35, SACK1D, CENPN, KIF14, ELOVL6, RUVBL1, KIF18A, MEA1, PDCD10, ID1, SNRPA1, BTG3, KIF23, DBF4, BARD1, TACC3, GMPS, RPP40, GEMIN6, LRP8, MCM7, BUB3, TPD52, AURKB, FANCG, CENPK, DDX39A, FEN1, HJURP, NMU, DNM1L, NUF2, BCL11A, CDK1, SNRPE, KIF15, CDCA5, MASTL, MRPS15, H2AZ1, SLC25A5, GINS1, NDC1, NUP107, RACGAP1, BZW2, EXOSC5, NCBP2, CKAP2, NEK2, DPP3, KIF20B, RFC3, MRPL48, DEPDC1, MTHFD2, TOPBP1, MRS2, E2F8, GINS2, ARPC5L, GNPNAT1, PTTG1, PSRC1, RAD51AP1, XK, UBL5, HSD11B2, TRIP13, TOP2A, GTSE1, HSPA14, PDCD5, AURKA, CENPQ, RECQL4, PAK1IP1, RRM2, NUSAP1, UGT8

Column: Table3.xls-Sheet1-Supplementary_Table_2_List_of_cancer_intrinsic_heterogeneity_and_stemness_associated_mRNAs
Genes (60): PAK1IP1, FBXO5, EXOSC4, SMC2, ACTL6A, NUF2, PRC1, ESPL1, CDCA8, ORC6, NCBP2, PLK1, PCNA, TOP2A, MCM7, MCM2, SMC4, MCM6, GINS1, KIF11, TOPBP1, NCAPG, CCNA2, NDC80, MAD2L1, SNRPB, BUB3, LSM4, UBL5, CHEK1, CENPN, CENPK, CDC6, GNL2, SNRPE, AURKB, MCM4, BUB1B, RPA3, DTL, SNRPA1, LSM2, CSE1L, CDK1, BIRC5, CDC7, KIF18A, AIRIM, CDC20, RFC3, RRM2, RACGAP1, GTPBP4, POLE2, KIF23, RUVBL1, MASTL, PRIM1, GINS2, SNRPD1

Column: Table4.xls-Sheet1-Supplementary_Table_4_List_of_79_models_used_in_this_article
Genes (586): TUBB2B, PRR14L, R3HDML, PTGDR2, CTNNB1, MPO, ACOT11, NHLRC3, CLEC16A, LAYN, FAM221A, CAV2, SEPHS1, FGF18, FAM117B, CYP2D6, POLG, ESM1, RAET1E, DUOX1, NPFF, NFE2L3, EPHA8, BLMH, PCOLCE2, FN1, QRFP, DKK1, CCL24, IL20RB, FOXM1, PRPH, NCOA7, CIMIP2A, SERPINA1, UGT2A3, RHNO1, DAPK2, IGF2BP3, CYP2S1, ACOX1, KLC4, AGAP2, ULK3, MPC1, FASLG, CDKN2A, POU4F1, OSBPL3, CXCL3, ATAD2, LEMD1, LRRC59, PGM2, PLXNB3, CELF4, PLIN4, KIF13B, LEF1, HCFC1R1, CLPSL1, DDTL, SLIT2, CXCL2, MIPEP, BCL6, DACT3, NGFR, PSPC1, BEX4, TG, NOS2, CXCL12, FKBP1B, NVL, TMPRSS2, RBP1, AMH, SYP, CD177, TIMP1, PDE6B, FUCA1, DPP7, LAMA2, CCAR2, LYN, SFTA2, CPA3, TNFAIP8, PLOD3, POSTN, UTS2, TMCO6, LRP2, SGPP2, ILK, METTL2B, ENOPH1, EFEMP1, NDRG1, INHBB, PTGES3, S100Z, GSR, SPP1, MDM2, PTPN3, CPT1C, SPG7, MAPK9, LTB4R, MMP1, CCNB3, JAG2, PLCG2, ABCD4, SMC1B, CAPN2, GADD45B, BID, EGFR, PPIP5K2, POMT1, HSPA8, CXCL1, CCNE1, ENPP2, KRT85, RASGRP2, GTF2A2, TGFB1, LRRC8A, PABPC3, GPR15, EEF1A2, CISH, HAMP, COL1A2, UVRAG, NEK4, SH3BP2, PEA15, ACSL1, ALPP, SLC1A5, CTSD, NPR3, NFATC1, HMGCS2, MAT1A, FGF11, TAGLN, LRTM1, RPP14, MSLN, MCM4, SFRP1, GPD1L, PNLDC1, ANKRD16, ENPEP, FASN, SLC27A3, ORAI3, INSIG2, LIF, GPD1, IGFBP3, PEX14, LIPG, PGR, CXCL13, GDF15, ABCA1, MPHOSPH6, PTGDS, EPHB3, PRKDC, CSNK1A1, SPHK1, DKK3, AOC1, FGF2, SCD, AOC2, ZC3H12C, JUNB, COL3A1, SLC4A2, GZMB, GSTM5, PHAX, AGMAT, PAFAH1B3, MYH2, TCL1A, RPS25, FSTL1, ACOT8, FGF19, ENDOU, KLK10, PHYHIPL, SEMA3F, SLC4A4, DAPK1, IL15, FSCN1, LRPAP1, KCNE4, PMM2, GPX3, PSME1, ELL3, PLAAT3, INHBA, MAPKAPK3, PTGDR, DUSP21, BRCA1, MID1, WWTR1, XDH, IMPA2, RAB3B, GCNT2, ACTR3B, FABP4, CTSL, IL1A, PLCE1, IGFBP2, SKAP1, TP63, SIRT1, CDH6, STMN1, CUBN, INPP4B, OAS1, PODXL, ACAA2, OXTR, IL27, UCN3, NUP62, CDK1, AK2, RORC, DENND6B, ZC3HAV1L, ART5, NT5E, THBS1, ISY1, CD19, MAP4K4, PSMD3, ADIPOQ, MRPL52, HS2ST1, ZNF426, ACTG1, ASB2, HOXC6, DNAI4, NRG1, NGF, TM4SF1, FLNA, MMP12, GNAI3, SRC, CXCL5, MEST, CCL19, PFDN6, ZFPM2, SNCB, MAL, OLFM4, MC1R, LDB3, SEZ6L2, PNPLA4, ADNP2, SEMA3A, RETNLB, CD55, CDC25C, LARS2, CD1B, FLT3, DDIT4, DDX52, ALDOB, POLE, KRT6A, JDP2, SERPINE1, CERS6, ACVR2A, CDS1, AMACR, PPP1R15A, S100A14, LAMC2, KICS2, VTN, ERO1A, GSTM2, FLOT1, TRAF3, DUOX2, S100A3, DUSP18, MCMBP, SHC1, AKR1C4, EIF4A2, ECM1, ACOX2, LIMK1, SCGB2A1, BCCIP, AP5B1, ORM1, TNS1, CCNB1, DNAJB9, CD22, HSP90B1, SOX17, CXCL8, CDC20, ZBTB44, PTRH2, GJB6, PAX5, PPARGC1A, IRF1, ADCY5, SEMA3D, SCTR, F2RL1, SORCS2, PHF20L1, GAS6, NUP50, ATG16L2, SCG2, IL7, DENND5B, FRMD6, DNAJB1, PAEP, SFRP2, GLP2R, CHDH, NPR2, TERF2IP, NOPCHAP1, DST, PABPC1L, DOCK2, CYP24A1, FTCD, GFRA4, EREG, ABCC4, GPRC5B, FDFT1, AXIN2, PAOX, PIK3CA, CAPN10, PLA2G4D, GNPDA1, GRSF1, BCAT1, NOVA1, PEX3, ZDHHC21, TM4SF4, NAF1, JUP, CLCA1, CCL28, NR3C2, ZBTB34, C5AR1, CD36, NLGN3, VIM, NTF4, TP53, CPT2, MAGEE1, KYAT1, MINPP1, CXCL9, SLCO4C1, SPOCK1, PRICKLE1, CASP1, RNF113A, ATG4B, TNFRSF19, GABRA3, SOWAHA, DGKB, CPXCR1, HES6, IKBKG, LECT2, MMP9, GABRR2, BMP4, LRRFIP2, CYB5R3, CAPRIN2, FBP1, NOX1, ACSL5, AGPAT1, DCBLD2, HCRTR1, ADA, EPHA6, CCL22, TMEM270, ULK1, CRLF1, MRPL35, CSGALNACT2, AVPR1B, ATG5, EPHB2, IZUMO2, PUS7, MTUS1, TRIP13, PLP1, NHP2, SRD5A3, ITGB1, THBS2, SFRP4, FCER2, PCSK5, PTPRB, ITGA5, ITGA3, CCNG1, PLK1, SLC38A9, DLC1, ATG13, RPS6KA1, RHOC, RPS6KB1, PLAU, NOTCH2, GPX2, PNPO, TNFRSF11A, IL36R, MBTD1, TACSTD2, GJA1, TDRD6, CR2, CRP, TFAP2C, CASP6, S100A2, TUBA1C, SIGLEC7, PROK1, KIF15, GLDN, SLC6A1, UBAP2, COX17, ALOX12B, UCN, PTH1R, S100A10, GABRA4, XCR1, WNT11, SHOC2, DRD4, ULBP2, CAV1, CLU, BNIP3L, CD2, CEBPB, VAMP7, FOXD4, PIGR, ALOX15B, DACT1, TTC22, LGR5, DTX3L, YWHAB, SPIB, PTRH1, PTPN14, ANGPTL5, LUZP4, BMP5, DPYSL3, UGT2B17, SAV1, NAT2, APC, CCL20, HEYL, SIX4, MTMR7, TRIOBP, ACTA2, PKM, NOX4, CS, OGDHL, LPGAT1, GSPT1, MRPS18C, LPCAT1, ELL, PGPEP1L, ITPRIP, RPL3L, MVD, DMBT1, HDLBP, LCA5, ADGRL4, RRP1B, PCSK1, CD109, ALCAM, VEGFA, HSPB1, RNASE7, PRELID2, RBCK1, TENT5C, ACADL, OSBPL9, HDC, TDRD7, IL23A, CDC25A, CBLN2, WNT5A, FGFR4, GPR15LG, HAX1, BATF, SDCBP, PLOD2, USP14, SLC10A2, STC1, MFN2, SLC2A3, LAMP5, PDE1B, KIF26B, TPM1, VGF, CMPK2, VIP, MAGEA1, IL1R2, TERT, RPN2, S100A4, OBSL1, PDC
